Paper: PMC9997923
Source: Rummagene, which extracts columns of genes from supplementary tables. Genes are given as human symbols even where the study used another organism, and not in the table's order.

Column: pone.0281061.s006.xlsx-HUB-50-10-Unnamed_1
Caption: The 10 hub genes in a constructed protein-protein interaction network by MCC method.(XLSX)  Click here for additional data file
Genes (10): ACTA1, APOE, HAMP, HBB, HP, S100A12, SAA1, TNNI1, TNNT3, TPM3

Column: pone.0281061.s002.xlsx-mRNA_up-GeneSymbol
Caption: The up-regulated genes in the PAH groups compared to the control groups.(XLSX)  Click here for additional data file
Genes (463): AADAC, ABCD2, ABHD5, ACAN, ACER3, ACIN1, ACTA1, ACVR1C, ADAM12, ADAMTS9, ADGRF5, ADGRL4, ADIPOQ, AHCTF1, AIM2, ALDH1A3, ALDH1L1, ANGPTL2, ANGPTL5, ANGPTL8, ANLN, ANTXR1, ANXA2, APOBEC3H, APOC2, APOD, APOE, AQP3, ARG2, ARHGAP11A, ARHGEF35, ASCC3, ASPH, ASPN, BACE2, BATF, BBOX1, BDKRB1, BIRC5, BMAL1, BST2, C11orf91, C16orf89, C19orf73, C1S, C4A, CA2, CA8, CACUL1, CALD1, CAMK2D, CAMP, CCDC149, CCDC169, CCDC184, CCIN, CCL19, CCL20, CCN2, CCNB2, CD248, CD40LG, CDC45, CDIN1, CENPN, CEP15, CFAP300, CFB, CFH, CFHR3, CFHR4, CFL2, CHI3L2, CHMP4C, CHRDL1, CHRDL2, CHRFAM7A, CHRM3, CHRNA3, CHRND, CHST2, CIDEC, CLDN1, CLEC12A, CLEC12B, CLEC4M, CLMB, CLMP, CMA1, CMPK2, CNMD, CNRIP1, COL6A2, COL6A3, CP, CREB5, CRISPLD1, CSTB, CTSK, CXCL14, CXCL6, CYP3A4, CYP4Z1, CYRIA, DCANP1, DCLK3, DDX43, DEFB1, DGAT2, DGKG, DHRS9, DIPK1C, DKK2, DLGAP5, DLX5, DMAC2L, DMD, DNAH14, DNAJC3, DOCK11, DPH3, DRD5, DYNC1I1, EDIL3, EIF2AK2, ELOVL6, ENDOV, EPOP, EPSTI1, ERO1A, ERVV-2, EYA4, F13A1, F2RL1, FABP2, FABP4, FABP5, FAM43B, FAP, FCGR1A, FCGR2C, FCN3, FGF20, FGF23, FGFBP1, FGFBP2, FHIP2A, FHL1, FIBIN, FILIP1, FKBP11, FNDC10, FNDC4, FOLH1, FOXD4, FOXD4L1, FOXD4L3, FOXL1, FOXS1, FZD10, GABRR2, GAGE1, GAGE12C, GAL, GAP43, GBP3, GCC2, GCH1, GCSAM, GEM, GFPT2, GJB4, GLIPR1, GLYAT, GNG12, GPAM, GPR160, GPR171, GPR174, GPT2, GRAMD2B, GRIK2, GSTZ1, GYG2, H1-2, H2AC17, H2BC5, H2BC9, H3C4, H3C6, H4C11, H4C12, HAPLN1, HBB, HBD, HBG1, HCAR2, HCAR3, HEMK2, HEPN1, HILPDA, HLA-DRB1, HMOX1, HMSD, HOPX, HP, HPGD, HRH4, HSPA13, HSPA6, HSPH1, HTN1, HTN3, IFI27, IFI44, IFI44L, IFI6, IFIH1, IFIT3, IFNAR1, IGF1, IGFBP1, IGFBPL1, IGFL2, IKBIP, IL10RB, IL2, IL20RA, INMT, INSM1, INSM2, IP6K3, ISG15, ISG20, ITIH2, ITIH5, JCHAIN, KCP, KCTD15, KIF20A, KLHDC7B, KPNA2, KRT7, KRTAP19-6, KRTAP5-8, L1TD1, LACC1, LAMP5, LGALS12, LOX, LPL, LRRC17, LSMEM1, LTBP1, LY96, MAN1A1, MAPK1, MASP1, MBNL3, MBP, MEDAG, MELTF, MGST1, MID2, MLLT11, MLXIPL, MME, MOCOS, MOG, MPZL1, MPZL2, MRAP, MSR1, MT1G, MX1, MX2, MYL2, MYL3, MYLK, MYO1B, MZB1, NAP1L2, NETO2, NEXN, NFE2L3, NMB, NMU, NNMT, NOG, NOP56, NPPB, NPPC, NQO1, NT5E, NTRK3, NUDT10, NUDT5, OAS1, OAS2, OIT3, OLR1, OMD, OPN1SW, OR10G4, OR10G9, OR2B6, OR8D4, OXCT2, OXGR1, P2RY10, PAFAH1B2, PAGE2B, PARP9, PCK2, PCLAF, PCOLCE, PCP4, PCSK6, PDK3, PDLIM3, PF4V1, PFKFB4, PI3, PLA2G2A, PLA2G4C, PLAAT5, PLAUR, PLEK2, PLEKHB2, PLEKHG1, PLEKHH2, PLSCR1, PNP, POGLUT1, POSTN, PPARG, PPBP, PPDPFL, PPP1R3F, PPP2R1B, PRR32, PRR9, PRSS23, PSAT1, PSMG1, PTGER3, PTHLH, PTN, PTTG1, PYGL, QPCT, QRFPR, RAB31, RAB33A, RARRES1, RBP4, RCN1, RCVRN, RFPL2, RGS4, RHCE, RIGI, RNASE2, RPAIN, RPL3L, RPL7L1, RPRM, RPS4Y1, RRM2, RSAD2, RTN4, RUNX1, S100B, SAA1, SAA2, SACK1D, SAMD9L, SCD, SCRG1, SERPINA5, SESN3, SETD4, SFRP4, SGK2, SHC3, SIGLEC10, SKA3, SLAMF1, SLC16A13, SLC19A3, SLC2A13, SLC38A5, SLC39A2, SLC5A7, SLCO1C1, SLPI, SNAP25, SOWAHA, SP110, SPATA22, SPATA9, SPC25, SPP1, SPRR2A, SPRR2E, SPRR2F, SPRTN, SRPX2, SSC5D, SSTR2, STAT1, STEAP1, STEAP1B, STK32A, STK38L, STOX1, SUSD1, TANK, TF, TFPI, TFPI2, THBS2, THRB, THRSP, TIGAR, TIMP1, TIMP4, TNFAIP6, TNFRSF10A, TNFRSF11B, TNN, TPBG, TPM3, TPM4, TRAPPC10, TRPC6, TRPM1, TSLIG3B, TSPAN8, TUBA8, TYMS, UBE2T, UCP1, UGT2B4, ULBP2, UPK1B, UPK3B, USP18, VCAN, VIT, VMO1, VSIG2, VWDE, WBP2NL, WDR4, WFDC2, WIF1, WIPF3, XAF1, XG, ZNF423, ZNF480, ZNF534

Column: pone.0281061.s003.xlsx-mRNA_down-GeneSymbol
Caption: The down-regulated genes in the PAH groups compared to the control groups.(XLSX)  Click here for additional data file
Genes (241): ACHE, ACSL6, ACSM2B, ADRB2, ADRM1, AICDA, ALKBH4, AMT, AMY2B, ANGPT1, ANKRD1, ANKRD18A, ANKRD18B, ANKRD20A1, ARHGAP10, ARL17A, ARL17B, ARMC2, ART3, ASAP2, ASMTL, ASPSCR1, ATP23, ATP5F1D, ATP6V1G2, B3GALT2, BEND5, BMP5, BMP7, BRINP3, C14orf180, CA4, CABLES2, CACNB2, CADPS, CALR, CAMK1G, CATSPER2, CCDC141, CCDC89, CCL14, CCL3L3, CD34, CDCA7L, CDH10, CFC1, CHDH, CHM, CHMP6, CLEC2D, CLIC5, CLTCL1, CNKSR2, CPB2, CPEB1, CPLANE2, CPT1A, CTNNB1, CYP11B1, DAPK2, DIRAS3, DLG2, DMKN, DRC10, EEF1A2, EGR1, EHMT1, EMD, EPHA4, ERAP2, ESRRG, EYA1, F3, FAM151A, FGF13, FHL2, FITM1, FLYWCH1, FN3K, FOXRED1, GAB3, GDAP1L1, GINS3, GLP1R, GPR22, GPR85, GPRC5B, GPX3, H2AC25, H2BC11, HAMP, HCN1, HEPH, HERPUD2, HGFAC, HLA-DQA1, HLA-DRB4, HLA-G, HSD17B3, HSPB3, INHA, INTS3, IVD, KCNA4, KCNJ5, KIF26B, KIR3DL1, KLHDC3, KLKB1, KLRC3, KLRC4, KLRD1, KRT23, KRTAP5-2, L3MBTL2, LDB1, LIMS1, LPCAT4, LRRN3, LYVE1, LYZ, LZTS2, MAEL, MAPK12, MCHR2, MCM7, MECP2, MINK1, MIX23, MRPL43, MYOCD, MYOZ1, NAALAD2, NASP, NCKIPSD, NKG7, NKX2-5, NOD1, NOX5, NPAS1, NPRL3, NRTN, OBI1, OBSCN, OBSL1, ORAI3, PARP2, PCDH15, PCIF1, PDS5B, PGM1, PHKG1, PLA2G12B, PLEKHN1, PNMA8A, PPDPF, PPP5C, PRG2, PRSS35, PTDSS1, PTP4A3, PTPN20, RAB11B, RAPGEF6, REN, RLN2, RNF150, RPRML, RSPO3, RUNDC3B, S100A12, S100A8, S100A9, SAA4, SACK1B, SCN1B, SEMA4B, SERPIND1, SETD9, SFRP5, SH3GL3, SHC1, SLC16A10, SLC16A14, SLC25A11, SLC29A1, SLC30A8, SLC5A12, SMARCD3, SMYD5, SOSTDC1, SOX30, SP9, SPANXA2, SPESP1, SPHKAP, STRADA, SUN1, SYNE2, SYNPR, TAF6, TAF6L, TAX1BP3, TBC1D3B, TBX5, TCF7L2, TERF2, TH, THRA, TMEFF2, TMEM176A, TMEM176B, TMEM200C, TMSB15A, TMT1B, TNIK, TNK2, TNNI1, TNNT3, TRAF7, TRIM7, TRPC4, TRPM4, TSPYL2, TSSK3, TULP3, TVP23A, ULK4, UPF3B, URM1, VIL1, VIP, VIPR2, WASHC2C, WBP2, WDR59, YWHAE, ZNF281, ZNF384, ZNF483, ZNF827
